Gene lists read by software from the paper's tables and supplementary files (Rummagene). Names were converted to human gene symbols, whatever the organism studied; row order is not kept.

Genes (6): AGPAT4, CCDC63, LPA, MAP3K4, SCD5, TBKBP1
Column: Datasheet2.xlsx-S2-Unnamed_7

Genes (44): ATP6V0A2, ATP8B1, B4GALT2, BCL7C, BRME1, CAMSAP3, CCL20, CDH13, CDK7, CDKN2B, CENPH, CHD5, CILP, CNTN2, CYSTM1, DNAI4, EPB41L4B, FURIN, GPR150, ICA1L, KCNA1, METRNL, MSL2, NDST2, OLFML3, PHACTR1, PHF20, PIGW, PLB1, PLEKHJ1, PLOD3, RNPEP, SBDS, SEH1L, SORT1, SSBP4, STRN4, TEX9, TMED2, TMEM71, TMTC3, TRIM32, TSPAN33, TTK
Column: Datasheet2.xlsx-S5-Supplementary_Table_S5_TWAS_results_for_Artery_Aorta_top_50_genes_based_on_p-value

Genes (42): ARPC3, ARTN, ATP2A2, ATP6V0A2, BAIAP2, BRME1, BTBD16, CAMSAP3, CARF, CASS4, CBX3, CC2D1A, CCDC97, CCHCR1, CDK7, CDKN2B, CHD5, CILP, CPNE2, CPNE6, DUSP15, ELF3, FLT3, IFI44, LAMP5, NBEAL1, OLFML3, PHACTR1, PLOD3, SBDS, SORT1, SSBP4, STRN4, TBX2, TEX9, TMEM236, TMEM81, TMTC3, TRIM29, TRIM32, TRIP10, ZNHIT1
Column: Datasheet2.xlsx-S6-Supplementary_Table_S6_TWAS_results_for_Artery_Coronary_top_50_genes_based_on_p-value

Genes (45): AK6, ANG, AP4E1, ATP6V0A2, ATP8B1, BCL7C, CAB39L, CAMSAP3, CARF, CDH13, CDKN2B, CHAC1, CILP, DDX43, EPB41L4B, FAS, HIPK1, HLA-DRB5, ICA1L, IL17B, MAP7, MLXIP, MTRR, OLFML3, OS9, PCK1, PHACTR1, PLEKHJ1, RNASE4, RNF220, RNPEP, RUNX3, SEH1L, SLC38A4, SUN1, SWAP70, TARS1, TEX9, TMEM170B, TMTC3, TRIM32, TRIP10, TSPAN33, TTN, ZFYVE16
Column: Datasheet2.xlsx-S7-Supplementary_Table_S7_TWAS_results_for_Artery_Tibial_top_50_genes_based_on_p-value

Genes (44): ADAM28, ALDH1L1, AP1G2, ATP2B4, ATP6V0A2, BRME1, CAMSAP3, CC2D1A, CCNB1, CDIP1, CEP57, CHD5, CMTM7, CPNE2, DSTYK, FAM81B, FAS, FES, GALNT3, HPR, ICA1L, IFI44, ITGA1, MAP7, MEOX1, MICAL3, NBEAL1, NDST2, NTSR2, PLEKHJ1, RAD9B, RAE1, RGL4, SBDS, SEH1L, SVIL, TCF21, TMEM170A, TRIM29, TRIM32, UBE2QL1, UEVLD, ZNF316, ZNF609
Column: Datasheet2.xlsx-S8-Supplementary_Table_S8_TWAS_results_for_Heart_Atrial_Appendage_top_50_genes_based_on_p-value

Genes (44): AP4E1, APOBEC3C, ARPC3, ASB13, ATP2B4, ATP6V0A2, CAMSAP3, CASS4, CBX3, CCHCR1, CD74, CENPH, CHAC1, CPNE2, DSTYK, EIF2B1, FCAR, GTF2H3, HIPK1, HLA-F, ICA1L, IFI44, IL15, LY6D, METRNL, NBEAL1, NCOA3, NEIL2, OLFML3, PGLS, PLEKHA3, PLEKHJ1, PLPP3, PSRC1, REEP4, RNPEP, SLC9A1, SORT1, SSBP4, TMEM273, TMEM81, TMTC3, WDR12, ZNHIT1
Column: Datasheet2.xlsx-S9-Supplementary_Table_S9_TWAS_results_for_Heart_Left_Ventricle_top_50_genes_based_on_p-value

Genes (45): ARPC3, ASTN2, ATP2A2, ATP2B4, ATP6V0A2, BMP1, BTN3A3, CACNA1B, CAMSAP3, CARF, CC2D1A, CHRD, CPNE6, DHRS11, EFCC1, EIF2B1, FAT1, GPR150, ICA1L, IFI44, IL17B, KLHL29, LITAF, MEOX1, MICA, NATD1, NBEAL1, NDST2, OSGIN1, PHF20, PLEKHJ1, RGL4, RNPEP, SEH1L, SLC15A4, SNRNP35, SSBP4, TCF21, TCTN2, TEX9, TMTC3, TRIM32, VAT1L, VIT, WDR12
Column: Datasheet2.xlsx-S10-Supplementary_Table_S10_TWAS_results_for_Adipose_Subcutaneous_top_50_genes_based_on_p-value

Genes (45): AK6, ARPC3, ARTN, ATP2B4, ATP6V0A2, B4GALT2, BCL7C, BRME1, CAMSAP3, CLDN15, CMKLR1, CPNE6, DCAF15, DHRS11, FURIN, ICA1L, IFI44, IL17B, IL22RA1, KCNA1, KGD4, LGR5, LITAF, LY6D, MICA, NBEAL1, NTSR2, OS9, PLEKHJ1, PODNL1, RAE1, RNPEP, SCUBE1, SEC24C, SEH1L, SF3A2, SLC16A8, SORT1, SPSB1, SSBP4, TEX9, TMTC3, TRIM26, TRIM32, TTN
Column: Datasheet2.xlsx-S11-Supplmentary_Table_S11_TWAS_results_for_Adipose_Visceral_Omentum_top_50_genes_based_on_p-value

Genes (217): ABCA6, ABCB11, ABRA, ACOT11, ACTN2, ADAMTS4, ADAMTS9, ADAMTSL2, ADGRD1, ANPEP, APCDD1, ARC, ARHGAP28, ARID5A, ARL5B, ATF3, BCL11A, BCL3, BTG2, CA13, CACNB4, CADM3, CARTPT, CCDC138, CCDC68, CCL13, CCL2, CCL3, CCL8, CCN5, CD24, CDC7, CDH1, CDH19, CDH20, CDKN1A, CH25H, CHI3L2, CILP, CILP2, CLCF1, CLDN11, COL19A1, COL1A1, COL6A6, COL7A1, COLGALT2, CP, CPXM1, CSRNP1, CXCL2, CXCL8, CYGB, CYP1B1, CYP3A5, CYSLTR2, DCLK3, DCN, DEFB132, DENND2A, DEPP1, DEPTOR, DMKN, DNAJA4, DNM1, DPP6, DPYSL4, DYRK3, EFCC1, EGR3, EPHA7, EPOP, ESM1, EYA1, EZH2, F2RL1, FAT2, FERMT1, FHIP1A, FRAS1, G0S2, GABRB3, GADD45B, GAS7, GATA4, GDA, GOLGA8O, GPRC5A, GRHL1, GSTM1, H2BC26, HAS2, HILPDA, HSPA1B, HTR2B, HTR7, ICAM1, IER3, IGF1, IGSF10, IL6, IRF6, ITIH3, ITPKC, JAKMIP2, KCNN4, KCP, KDM6B, KRT19, KRT5, LAMC3, LCN10, LDLR, LIF, LIN7A, LRP1B, LSAMP, LUM, MEIS3, MEST, MIDN, MPZ, MROH7, MT1A, MT1E, MT1G, MT1M, MT1X, MT2A, MXRA5, MYC, NAMPT, NEB, NFIL3, NLGN4X, NOCT, NR4A2, NR4A3, NTRK2, PAMR1, PCSK6, PFKFB3, PIM1, PLA1A, PLA2G2A, PLAUR, PLEKHH1, PLXDC1, PMP2, PNP, PRICKLE1, PTGDR, PTGES, PTGFR, PTPN5, PTX3, PXDNL, RAB3A, RAG1, RAMP3, RARRES1, RASD1, RASSF6, RBKS, RELB, RGS16, RNF122, ROBO2, S100A1, SCARA5, SCD, SEMA3A, SERPINA3, SERPINA5, SERPINE1, SERPINF1, SERTAD1, SHISA2, SIM1, SLC14A1, SLC1A2, SLC25A25, SLC2A3, SLC6A1, SLC7A5, SLITRK4, SNX10, SOCS3, SOX17, SOX9, SSTR2, ST8SIA6, TBX20, TCF21, TCIM, TENM2, TGFB2, THBS1, THBS4, THY1, TIMP3, TMEM100, TMEM132C, TMEM71, TNFAIP3, TNFRSF19, TP63, TPO, TPSB2, TRHDE, TRIB1, TSPAN11, TUBB3, VWA2, XPNPEP2, ZC3H12A, ZFP36
Column: Datasheet2.xlsx-S12-Supplmentary_Table_S12_Genes_found_significant_in_at_least_one_of_the_four_transcriptome_analyses

Paper: PMC13521302
